Paper: PMC6160419
Gene lists read by software from the paper's tables and supplementary files (Rummagene). Names were converted to human gene symbols, whatever the organism studied; row order is not kept.

Column: 41598_2018_32173_MOESM2_ESM.xls-Supplemntary-table-1-Gene-name
Caption: CAB considers all of the possible paths between \documentclass[**1**]  Supplementary Table 1
Genes (162): ACKR1, ADAM11, ADAMTS4, ADAMTSL2, ADCY6, ADCYAP1, ANKRD17, AP3D1, APOH, ASPN, ATP6V0A4, BARD1, BGN, BMP2, BOC, BPI, CANX, CAT, CBS, CCL13, CCL7, CCL8, CCN2, CCN4, CCR2, CCR3, CD101, CD160, CDON, CELA1, CFAP97, CHRNA2, CHRNA3, CHRNA4, CHRNA5, CHRNA6, CHRNA7, CHRNA9, CHRNB2, CHRNB3, CHRNB4, CMTM6, COL14A1, COL8A1, CSN1S1, CSN2, CSN3, CSNK2A2, CTRB1, CTRC, CTSG, CX3CL1, CX3CR1, CXCL1, CXCL5, CXCL6, CXCL8, DCN, DEFA5, DERL3, DHH, DPT, EFEMP2, ELANE, ELAVL1, ELN, ENG, ERLEC1, ESF1, F12, FAM124B, FBLN1, FBLN2, FBLN5, FBN1, FBN2, FBXL5, FCN1, FMOD, GAS1, GNPTG, GPC4, GSDMB, GZMM, HHIP, IGFBP1, IHH, IL32, IREB2, KLK13, KLK14, KLK3, KLK5, LCN1, LGALS3, LHPP, LOX, LOXL1, LPA, LTBP1, LTBP2, LTBP3, LUM, LYPD3, LYZ, MFAP2, MFAP5, MMP1, MMP11, MMP12, MMP26, MMP7, MMP9, NBAS, NID2, NIP7, NRSN1, OLFM2, ORM1, OSBPL8, PI3, PLAUR, PPBP, PRSS1, PRSS2, PRSS3, PRTN3, PTCH1, PTCH2, PZP, RAB5B, RAB5C, RBM34, RIN3, SERPINA1, SERPINA3, SERPINB1, SERPINE1, SGTB, SHH, SIRT7, SMO, SOD3, SPINK1, SPINK5, SRPX2, STC2, TCAF1, TERT, TFPI, TGFB1, TGFB2, TGFB3, TGFBR3, TMPRSS15, TNFAIP1, TNFRSF14, TNPO1, USP53, VASN, VSNL1, ZNF768

Column: 41598_2018_Article_32173.nxml--Gene_symbol
Caption: found 36 COPD disease module genes differentially expressed in different COPD-related datasets. For example, AP3D**1**  Differentially expressed COPD disease network module genes in four datasets with adjusted p-values < 0.05Shaykhiev2009-Alveolar macrophagesIL32ADAM11CXCL5MMP7AP3D1MMP12Tedrow2013-LungMMP1TGFB2WISP1PRSS3MMP9TGFBR3CATSRPX2Singh2011-Eclipse sputumFAM115AHHIPSERPINE1CHRNA3CXCL1TNFRSF14F12LTBP2BPICTRCFBN1COL14A1SERPINA1FBXL5PLAURPTCH1Steiling2013-bronchial brushingCDONLYPD3GSDMBCHRNA7CTGFTNFAIP1
Genes (36): ADAM11, AP3D1, BPI, CAT, CCN2, CCN4, CDON, CHRNA3, CHRNA7, COL14A1, CTRC, CXCL1, CXCL5, F12, FBN1, FBXL5, GSDMB, HHIP, IL32, LTBP2, LYPD3, MMP1, MMP12, MMP7, MMP9, PLAUR, PRSS3, PTCH1, SERPINA1, SERPINE1, SRPX2, TCAF1, TGFB2, TGFBR3, TNFAIP1, TNFRSF14

Column: 41598_2018_32173_MOESM3_ESM.xlsx-Sheet2-Unnamed_0; 41598_2018_32173_MOESM3_ESM.xlsx-Sheet2-Unnamed_2; 41598_2018_32173_MOESM3_ESM.xlsx-Sheet2-Unnamed_5
Caption: to each other (Fig. 5A). Moreover, we found support from the medical literature for **2**  Supplementary Table 2
Genes (41): ADAMTS4, BGN, BMP2, COL14A1, COL8A1, CTRB1, CTSG, DCN, DPT, EFEMP2, ELANE, ELN, ENG, FBLN1, FBLN2, FBLN5, FBN1, FBN2, FMOD, IHH, LGALS3, LOX, LOXL1, LTBP1, LTBP3, LUM, MFAP2, MFAP5, MMP1, MMP11, MMP12, MMP7, MMP9, NID2, PRSS1, PRSS2, SERPINE1, SPINK5, TGFB1, TGFB2, TGFB3
